Paper: PMC4978917
Gene lists read by software from the paper's tables and supplementary files (Rummagene). Names were converted to human gene symbols, whatever the organism studied; row order is not kept.

Column: supp_g3.116.031559_TableS1.xlsx-Sheet1-Human_Ortholog
Caption: Supplemental Material
Genes (122): C1orf50, RBM8A, ZDHHC6, MTRR, PIGC, PPIH, ADARB1, ZFP57, DNAJC21, AFMID, RNF212B, AHSA1, NCLN, KSR2, DDC, CEP97, L3MBTL2, POLR3E, DNAJC17, DUSP11, ZCCHC9, MFSD6, BUD31, YARS2, SNAPC1, SPOP, TCEANC2, CWC15, POU2F3, ATR, PRELID1, CCNA2, RPUSD2, CAV1, PDCD10, SAE1, NEDD8, SETBP1, DYNLT1, NOP10, ARHGAP11A, KIF23, STIP1, CLPTM1L, PPP1R8, CRBN, METTL17, PLA2G6, ACTR6, USP14, CCAR1, NOP2, DDX11, IGHMBP2, POLR2J, ZPR1, DICER1, RTCB, PSMD4, SRSF2, MRPL51, UBE2A, MRPS18B, ANLN, PLD3, B3GAT3, DXO, POLR1H, POLR1C, TOP2A, CCT4, CDKN1B, SRGAP3, MAX, GPHN, RNF113A, RAD50, AFG3L2, WDR18, NOC2L, RPA1, UTP18, CACTIN, PSMD13, MICALL2, IMP4, COPS5, SPO11, MAPK1, DUSP12, FAN1, ERI3, NUF2, HAT1, SRD5A3, RBFOX1, CYP4V2, DDX52, RAB21, AVL9, PPP1R7, ERI1, EIF4E, CA10, TUBG1, BAG1, ALYREF, TRNAU1AP, UFD1, GNAO1, TTC27, TIPRL, KIF4A, ZNF207, DOHH, SLC7A6OS, NLE1, DDX23, THUMPD3, USP25, RECQL, HPF1
